Paper: PMC11565697
Gene lists read by software from the paper's tables and supplementary files (Rummagene). Names were converted to human gene symbols, whatever the organism studied; row order is not kept.

Column: DataSheet1.PDF-0-Abbreviations
Genes (7): TNFSF10, CCL27, MIF, CCL5, VEGFA, KITLG, NGF

Column: DataSheet1.PDF-1-Unnamed_0
Genes (11): HGF, IL6, CCL7, CXCL10, IL17A, CXCL9, IL18, CSF1, IL10, CCL2, IL13
